Paper: PMC5743364
Gene lists read by software from the paper's tables and supplementary files (Rummagene). Names were converted to human gene symbols, whatever the organism studied; row order is not kept.

Column: ijo-52-01-0166.nxml--Gene_symbol
Caption: were worthy of evaluation. Genes significantly downregulated by silencing of MYO1B are listed in **Table III**  Identification of MYO1B downstream genes in HNSCC cellsMYO1BANXA10MATN3SOHLH1SMAD1-AS1KRT6BKLK13PAX6C5orf66-AS1PDGFRBHSD17B2SP140OR9G4FOXD3-AS1MAGEB17AMDHD1IGFBP1MMP1EN1FGF13-AS1ZC3H12DKRT6AFAM196BDNMT3BLIN28AZNF501REC114TRIM9ZBED3-AS1PHKA2-AS1ZDHHC22SCAND2PSPRR1BSLC35D3ANO1-AS2C22orf23TCTN3FAM198ATGRASGEF1AKATNAL2KLHL14NANOS1BTBD16APOL4ZNF385CABOCD200R1VWA3ACYP19A1ZNF880NKX6-2GPR157ST3GAL5-AS1
Genes (45): KLK13, IGFBP1, CD200R1, AMDHD1, SPRR1B, TRIM9, MATN3, C22orf23, CYP19A1, KRT6B, ZNF385C, REC114, ZNF501, ZNF880, ZC3H12D, MMP1, NKX6-2, ANXA10, MYO1B, RASGEF1A, KLHL14, TCTN3, PDGFRB, BTBD16, OR9G4, SP140, KRT6A, ZDHHC22, GASK1A, NANOS1, VWA3A, KATNAL2, APOL4, DNMT3B, LIN28A, SOHLH1, MAGEB17, INSYN2B, HSD17B2, SLC35D3, TG, EN1, ABO, PAX6, GPR157
